Paper: PMC13597436 (part 1 of 3)
Source: Rummagene, which extracts columns of genes from supplementary tables. Genes are given as human symbols even where the study used another organism, and not in the table's order.

Column: Table3.xlsx-Table_1-Gene
Genes (1054): CD28, HINT1, LSM5, PARP8, RAB18, SVIP, C9orf72, CDC73, VAMP4, PHLDA1, HEMGN, CREM, IFIT2, CUL5, HMGB2, TWF1, GSKIP, CEP76, PPM1A, SRD5A1, RPS27L, TXNDC17, MAP4K5, PSMD10, ZNF107, JAK1, CCL2, BCLAF3, PAQR3, ZNF654, SLC25A46, ATAD2, ELOC, KRCC1, TMEM165, CKS1B, DYNLT2B, SOCS1, SAMSN1, ZNF322, ODF2L, MT1E, BAZ2B, MTHFD2, PDE4DIP, RFX3, DYNC1H1, SECISBP2L, CKLF, HACD4, RCBTB1, BLVRA, HOXA1, RPS15A, PTGS2, TRIM22, CDC27, MIB1, DPH3, ITGAV, LACC1, TCAIM, PRPF39, MS4A1, CCNT2, SF3B6, LMNB1, DNAJC10, TRNT1, CMC1, MAP3K7, KDM6B, IFT80, PHIP, EWSR1, CKS2, CLEC2B, HNMT, DCAF13, CREBZF, LAMP3, AMN1, GBP6, TMEM164, MT1X, RICTOR, LY6E, BMPR2, AP1AR, KIN, ATP5PF, ATP2C1, PHLDA2, CASP1, CASP5, RPS17, MPP7, IL18, NAA15, S100B, GZMK, FBXO6, TIFA, VPREB3, ATXN7L3B, APOL6, ASPH, NRGN, ZC3H12C, ITGA4, ARAP3, MPZL1, SCO2, ATP2B1, PARP12, COQ2, C10orf88, NDUFS4, NIBAN1, GIN1, TRMT5, CHUK, CASP8AP2, HDAC9, SKIL, TLR7, MT1HL1, COX7A2, NEXN, HINT3, RHAG, SLC35A1, NHLRC3, IFT25, VIL1, ERH, FAM3C, KPNA5, CPNE8, MS4A6A, TTF2, XAF1, TP53INP2, RWDD3, CEP15, BCAP29, MAST3, GORAB, OSBPL8, OXR1, PLSCR1, HAUS6, BRD4, ANGEL2, SS18L1, TNFSF13B, ERC1, OAS2, ELAPOR1, UBA6, XRCC4, SNRPD1, SAMD9L, GZMA, PRDX4, IRS2, PECAM1, ARID4A, PIGA, SLC2A13, PDK4, WNK1, ATG5, COG6, TOGARAM1, CGRRF1, GBP3, SF3B1, ITLN1, FAM91A1, UHMK1, PEX7, CPEB2, PRDM2, ADRB1, CUX1, ZNF609, SH2D1A, AKAP7, ATP6V1A, RFXAP, DNAJB9, CAAP1, RPL7, CBL, HMGB1, RBM12B, TIGIT, ILF3, IQGAP1, IMPA1, BIRC2, RPS3A, E2F5, PFDN4, HCFC2, DYNC1I2, CTLA4, KMT2C, HAUS3, ABAT, IGF2BP2, ZMYM2, ITGB3, HGF, RIOK2, ZMYM5, RIF1, MT2A, MCTS1, FBXO5, PSMC2, ZNF506, CEP57, SAR1B, ZNF430, SLC24A3, MACROD2, NUSAP1, CXCL10, ECHDC1, NDUFA5, ARGLU1, BTLA, TRMT1L, MT-ND2, CD58, ZNF292, GBP4, IL7, HSPA13, RNASEH2B, EHBP1L1, DDHD1, COX6C, AGA, RECQL, BATF2, RFC3, DMXL1, PANK2, NIPSNAP3A, SMC4, VPS13A, EEF1E1, POLE4, THRA, ZBTB16, JAZF1, CHIC1, DTWD1, GTF2H5, IL6ST, CCDC126, CCRL2, NAP1L2, FEZ1, DBI, GCH1, LRRN3, RAB21, LSM7, TUBE1, AKR1C3, RBIS, DDX59, PET117, MKKS, VRK1, TRIM5, TLR3, KIF11, OASL, PRSS33, IKZF5, SMC2, MYOF, SPARC, SPOCK2, WASHC4, DCHS1, NIPBL, CHMP5, CENPW, GON7, FANCL, MPL, MIS18A, OBI1, TFEC, ZNF140, TRAT1, IGF1R, ZNF268, VEZT, TTC33, TMEM200A, SH3BP2, TMEM68, CARD16, CRIPT, SIGLEC10, LIN52, DENND1B, IGFBP3, KLRC3, EP400, PCGF5, CEP120, ZWINT, SUCO, ELOVL6, PFDN5, PTGS1, FPR3, MRPL40, EAF2, CNIH4, MYNN, TMX1, C21orf91, CLEC4D, CHST11, PSMG1, PIGF, SUMO1, ST3GAL6, HACD2, ZBED11, TMEM65, RFLNB, RAB33B, HIPK2, TC2N, SLC35F5, HES4, BMP2K, PTPRO, IFIT5, PEX2, KBTBD8, SMARCC1, EXOC5, RGS1, NAPG, CHD9, GPD2, ABHD13, JAM3, MRPS28, EPB41, ANAPC10, ITPKB, ZNF708, TMEM255A, RFX2, HELZ2, UBL5, CRYZ, CNOT9, NDUFB2, PRRC2C, GOLIM4, IFI35, GOLT1B, NUDT21, LAIR2, MICAL2, SPATS2L, POLI, ST8SIA1, PDIK1L, IMPA2, RPL22L1, LRRFIP1, SLC38A6, LGALS3BP, AKAP13, SLC16A10, GAS7, ETNK1, CD200, PTBP2, PHF11, TUBB1, MTHFD2L, NOC3L, ARL5A, SCOC, EMC2, FAM76B, LZTFL1, ATG16L2, ISG15, SNRPG, ZNF518A, PSMA2, MLXIP, PAIP1, N4BP2L2, CCND3, PUS7L, SPG7, PDCD10, SGO2, CDKN2C, BTG3, CCDC91, TOMM5, TMEM252, FAM8A1, TET2, MICU3, GLCE, STAP1, NAB1, ZSCAN25, LEPR, TMX3, USP18, DPY19L4, CCDC146, GLG1, CLEC12B, PSAT1, CCL8, FHIP2A, FERRY3, GMFB, FSD1L, PSMC6, CIAO2A, RAP2C, SMAD5, ZDHHC21, NMI, STX7, ETAA1, TRIM69, ALG10B, ATF3, DORIP1, NAP1L1, LSM1, MSR1, ACTN1, UTP15, RBX1, SEPSECS, PKD2, TXNL4B, FCRL1, GGCX, KYNU, TMCC1, CCDC82, RTP4, RPL41, GNL3L, CSTA, IFT56, SCLT1, RGS10, MRPL50, NDUFAF7, SERPINI1, PKN2, VRK2, CWF19L2, SRRM2, PRKAG2, TENT5A, METTL18, STARD3NL, SLC26A8, SAP30, EED, DCAF10, FAM135A, SENP7, ATAD2B, MRPL1, CASD1, MRPL47, GPATCH2L, ETV7, PPIP5K2, RAP2A, LIN7C, GLRX, DOCK4, ZNF222, SRSF10, ANKRD13C, BARD1, ANKRD12, MRPL3, DNAJC15, C2orf76, TMEM38B, MGLL, KATNBL1, ZFP1, EFCAB7, NMD3, IFI6, COXFA4, VAMP5, AGPS, YEATS4, ABLIM1, TCEAL8, SART3, SPCS3, MBTPS2, ZHX1, EID3, DPM1, TMEM256, CD93, CPEB3, TNFSF10, SEC14L1, IL15, ZNF585A, CDC14A, TAFA1, EIF2AK2, RSL24D1, FAM204A, PALM2AKAP2, KANSL1L, ZNF567, AP1S2, KAT2B, CD96, ABRAXAS1, ZBTB41, MS4A4A, FMNL2, ELMOD2, NFU1, ATP5MJ, TMEM167A, MOV10, STAM2, HIP1, TDRD7, BPNT2, MPZL2, RPL23, CHD2, C1GALT1C1, ACTR6, ELAC1, TXNDC9, CRBN, FAM209A, GBP5, ZNF180, TBK1, HERC6, MANEA, EIF4E, GUCY1A1, RHNO1, HERC5, IFI44, RSAD2, ZCCHC10, ZMYM6, MRPL13, PSMA4, DZIP3, KMT2A, SIGLEC1, OTUD6B, TRMT13, MRPL32, CTDSPL, OAS3, JCHAIN, WDFY1, MCTP1, GABPA, BORCS7, LAMTOR3, PLEKHF2, MZT1, GPR180, CD86, LIPA, PMAIP1, TIMM10, CAPZA2, CCR1, USP25, DCLRE1C, MIER3, ARHGAP5, POLR2K, SLC39A8, ARHGAP18, LNPK, CHD4, CASP3, COMMD3, PTS, SLC4A7, SNRPE, RRM2B, ALG14, BCL2A1, CLIC2, TMEM126A, TSPAN5, GNAZ, ARAP2, EPSTI1, ZNF644, PAWR, COPS4, ECT2, RRP15, C3orf38, AIM2, ZDHHC17, BIRC3, EXOSC3, TMEM156, SENP6, DDX60L, ZNG1B, METTL4, GLS, RBL1, PNPT1, COMMD2, NDC80, DHX9, DCPH1, ALG13, CD226, EPB41L3, NEK1, ZUP1, DNAJA1, RPL26L1, YBX3, SLC19A2, AGL, SNX14, IKZF3, USP15, ICOS, SF1, RPL34, CCDC125, ERI2, COX16, ZNF267, RPL39, LACTB2, LAP3, RPS7, ZNF25, NRAS, TRIQK, SMIM30, BST2, TTC14, TMTC1, RPA3, TATDN1, RCN2, AUTS2, FMR1, MRPS18C, UQCC6, TRIAP1, FUBP1, SP100, PCLAF, JAK2, STAMBPL1, DNAJB4, FPGT, FOXO3, PTPN22, TRIM13, EEA1, CEP135, LYSMD3, CEBPG, LIG4, POT1, COMMD6, YLPM1, EMP1, STXBP5, TRIM14, CEACAM1, ERAP1, ZBP1, VWCE, FBXO4, MPHOSPH9, BICD2, ABCB10, RNF217, HSPA14, ARPP19, TRMT11, JRKL, CD2AP, G2E3, ZBTB21, GAPT, PYROXD1, IFIT1, RADX, CD69, ATP6V1C1, CLK4, CALML4, CD274, MAD2L1, PHF5A, SCARF1, MMUT, ATP6V0E1, SNX4, BPGM, CDC37L1, ERO1B, ABHD2, GKAP1, CLU, RABGGTB, MRPS23, MASTL, COMMD8, EOGT, GIMAP2, PABIR3, ZCCHC2, U2SURP, HDC, TAF1A, BLOC1S2, OAS1, HAUS1, ZNF571, RYBP, MFN1, TMCO1, BBS10, CPED1, TSC22D1, GEMIN2, KLHL20, CCDC25, PEX13, ARL13B, SCRN3, BAG4, SPART, CALHM6, CLEC4A, TMEM123, SLFN12, SORL1, MED28, BBS7, P2RY12, CDK1, SAMD9, CENPQ, IFI27, SPRED1, BRWD1, ZNF92, RPL9, CTSL, XRN1, MS4A7, C1GALT1, PARP15, ANKRD49, NAA30, FBXO3, LPCAT2, SLIRP, TRAPPC13, NCEH1, TRMT10A, RB1CC1, TMEM267, NFE2L3, TNFAIP6, COX7B, PIGK, MX1, C9orf85, SFT2D1, CEP97, ZFYVE16, SFR1, CCNA2, PI4K2B, CDK17, PHF20L1, CAMK1D, CHAC2, ZMAT1, PHTF2, C1QB, ZNF736, ZNF780A, STARD4, TMA16, IFIT3, MARCHF1, NAP1L5, THAP2, NXT2, RGS18, NAT1, ZNHIT3, FRMD3, AMPD2, NUP58, C6orf62, RRM2, POMP, PARP9, TNPO1, SEPTIN10, WASF2, SPAST, GCNT2, CD52, EDEM3, FBXL20, MAP9, RPS27, ZBTB26, CLEC12A, CRLS1, IRF5, RPL31, IL18R1, ANXA3, NABP1, NUDCD1, VBP1, ZNF22, CMPK2, TBL1X, AKAP12, ARL1, ZNF684, COX7C, ITGA2B, WDR43, MAGOH, CMC2, PPIL4, TMOD2, IFI44L, DHRS9, IRF7, NEFL, PLA2G4A, CARNMT1, H4C8, HNRNPLL, ZNF658, CCR7, IFT57, SNX16, ZNF302, ZNF117, TMF1, KNL1, CISD2, MYBL1, PTP4A1, IFIH1, ADTRP, SLC16A7, TMEM128, GBP1, HAT1, ZNF184, AZI2, GEMIN6, MED21, KLHDC7B, ZRANB2, PRAG1, ANKRD22, LARP7, FCRLA, MYSM1, MAP4K3, EIF4G1, TRIM6, TIMM8B, OPA1, LCORL, SELENOT, SLC16A6, PCDH9, MT1H, RNASE4, CETN3, CCDC71L, ACSL4, PNPLA8, ATP5F1C, RSF1, RAB12, NDUFB3, VCPIP1, EVI2A, STK17B, UQCRQ, ZNF277, SLC30A1, DCUN1D5, TCL1A, COX17, FGD4, PGAP1, COPS2, ZZZ3, UBE2W, MRPL22, CD72, WASL, RNF138, TMTC3, HBS1L, NSD3, KIF21A, GAB1, ZNRF2, MT-ND4, RBBP8, CRISP3, TIGD7, ATP11C, HMMR, SLF1, RAPH1, CHN1, TVP23B, TAF9B, NMT2, DDX60, ZNF557, TXN, MRPL15, DIS3, BTF3L4, NCK1, COMMD10, ATP11B, ABCA1, TMEM126B, VPS13B, FAR1, IFNG, FAM13A, ORMDL1, IGF2BP3, GPR65, PI3, ZWILCH, TMEM161B, ANXA1, LGALS2, RPS24, KCTD9, WWP1, RNFT1, SAMD4A, TRAF3IP3, MSANTD4, TTC39C, PARP11, GATA2, ZC3H15, HIKESHI, THAP5, SUB1, GFPT1, IMMP1L, GMNN, PKP4, C4orf33, CBX3, ORM1, BCAT1, KIAA1958, KLHL14, MYADM, EPS8, LPAR6, MR1, TMEM135, CENPK, ARL14EP, MYH9, SCN3A, FAS, ZNF230, SMIM20, TAX1BP1, JKAMP, MRPL42, DPY30, DNAJB14, MED7, S100A8, CDK8, CPA3, ANKRD17, KMO, NCOA7, SERPING1, SKI, RNASE2, RWDD1, TSPAN2, SC5D, ZBTB1, NFYB, LY96, TNFRSF17, ZMYM1, UBN1, RIN2

Column: Table3.xlsx-Table_2-Gene
Genes (1282): CNKSR1, ADGRL1, PBX4, PGGHG, PDLIM2, ZAP70, CORO7, H3C3, VARS2, TRIM17, LZTR1, ARFGAP1, NAA40, RCE1, GSG1L, TNFRSF1B, GPD1, INPP5E, ZBTB7B, FAM186A, NFIC, IFFO2, TMEM184B, NCKAP5L, TAGLN, BAHCC1, PLIN5, ROBO4, RUSC2, ZNF319, SELENON, HSF4, ARHGEF18, FAM193B, MAPK12, MLLT6, RGS14, RARG, UNC79, SCO2, NRROS, C1QTNF12, OSBPL5, TRIM28, GRAMD1B, EFCAB12, PIAS3, TBC1D16, ACAP1, ZSWIM8, SCRIB, OTOR, PLXNB2, FLG, CFAP221, PEAK3, C2CD2L, PIERCE2, SPI1, LTBP4, HGD, ASGR2, PPARD, PNPLA2, RBM47, DLC1, CAMK2N2, TSPOAP1, PRX, SLC25A42, SPMIP7, POLRMT, CYBC1, GRB10, LTK, MAP6, LFNG, C10orf105, SGSM1, KCNAB2, EIF4G1, STAB1, AKNA, SLIT1, MAN2C1, CLEC18B, ANXA11, CATIP, LZTS3, HGS, RAI1, DHX34, PRKCSH, FLT4, ATP2A3, CSF1, SLC1A3, PRAF2, PLIN4, MINK1, CHGA, IQCN, FBXL6, OBSCN, ALDH4A1, UVSSA, PCDHB1, WIZ, CHRNA10, SPDYE2B, EML3, PTPN7, IPO4, LRFN3, VEPH1, MKNK1, IDS, MYPOP, ADCY3, UBAP1L, LLGL2, SAMD4B, CNNM3, NUAK2, JUP, ST3GAL2, UNC93B1, ITPR3, ISYNA1, BEAN1, GDF15, DISP3, NEK5, PAQR6, INPPL1, VARS1, LRFN1, CCDC17, TNFRSF13C, DCST1, PIK3C2B, RABEP2, LMTK1, NPDC1, FBRSL1, SH3BP2, CCAR2, ZNF703, SERPINB13, NCKIPSD, ATF6B, TPBGL, USP17L2, FHOD1, SRGAP1, ADCY7, TNFAIP2, SH2B1, GATAD2B, A1CF, OLR1, SETD1A, ST14, TRPC6, TPO, ASPA, LRWD1, ZNF80, STK10, CYP2D7, ANKRD34C, WFDC10A, MOGS, HDAC5, RYR1, TMEM175, IGSF8, RIMS3, SGSM3, TAF8, BRICD5, TGFB1, TNRC18, CHAD, SIN3B, NRM, DYSF, C3, DUSP8, ALDH16A1, SRF, PTOV1, ELL, IKZF4, DNASE1L2, ZNF580, JAM3, PGAP6, ADAMTSL4, ITGAD, CLN6, NLGN3, ZNF595, TMEM129, KDM6B, CNOT3, LMTK3, GNA11, SLC9A1, CXCR3, POU6F1, SBF1, SMPD3, POU2AF1, ZMYM3, ADCY4, ZFTRAF1, SBK1, ZNF500, LAMP3, CDK10, KIF1C, PLEKHG2, CCDC88B, CDCP1, LRRC24, SCARA3, OR2G3, CIITA, TP53I11, SMG9, RGS1, SYNE3, MYBBP1A, RNF31, FAAP100, CPT1B, PLCB2, APC2, NT5DC2, CLIC3, RAD9A, TBC1D3G, SEMA4C, NFAM1, UPF1, CEMIP, CTRL, IL1R2, ZNF687, MICALL1, FBXL19, RAPSN, RAB11FIP3, GALNS, FCSK, CLSTN1, MOB3A, PLA2G4F, MLLT1, PGAP3, SIGLEC1, ISCA1, HRAS, HMGA1, ZNF395, CBX7, ABHD16B, ASPSCR1, PPP1R9B, XYLT2, MARK2, TMEM231, AGRN, COL4A4, CCDC144A, SGSH, GUCA1B, F13A1, ZDHHC8, RNF157, MFSD12, AOC3, AMT, TNNT3, NT5DC4, MAP4K1, NOL3, OTUD5, KLF13, HSF1, FGFRL1, KMT2B, COL6A2, TLE3, RAD23A, JMJD7-PLA2G4B, FBXO41, CSF3R, MARK4, VAV2, TCOF1, TEKTIP1, ERBB3, CD6, CCND3, NR1D1, C1R, PRRC2A, CD7, BAIAP2, TTLL3, ARID1A, MYO1C, CSNK1D, RNF213, TAC4, MAST3, VEGFB, FOXRED2, MAU2, EHMT2, USH2A, RPAP1, GIPR, NIBAN3, HK3, ANO9, CLSTN3, LIMK1, HCFC1, MFAP4, CHDH, FPGS, ACCSL, AGAP2, RGL2, PTGDS, ZSWIM4, CDIP1, CAMTA2, ZNF444, PDE1B, LASP1, CSAD, KIF21B, SMG5, DBP, STEAP3, ZNF496, FLOT2, ATG2A, SLC12A9, CNIH2, CLEC18A, TMIGD3, GOLGA8M, CBFA2T3, SLC26A6, NATD1, PDLIM7, MAZ, RABL2B, TCEAL9, TMEM259, WFDC13, ATP6V0C, PKN3, ALPK3, CARD10, TRIM11, EEF2K, FOXP4, IGFLR1, SH2B3, TICAM1, DDX54, NUDT11, MYORG, FAM219A, IL17RA, HIP1, PLCXD1, SLC16A12, SF3B2, PRSS57, FLYWCH1, LAMA5, PXN, RAET1E, ANO8, HDAC10, PLD2, TMEM40, CAPS, TOR4A, OR4F17, PDE2A, ARHGAP45, NEK8, PRSS53, MECP2, TCF7L1, TMEM150B, ICAM5, ATP5F1D, HRK, SNAPC4, MEGF8, KRT78, CNNM4, ARHGAP33, PSD4, KLHL21, FBXO39, CCDC61, TYMP, DPP9, WDR88, IFFO1, MATCAP1, PLXNB1, C5AR2, KMT5C, LINGO2, CDC42EP4, ADGRG7, ZNF467, ACE, MMP9, SIGLEC11, CACNA1H, OXER1, SUPT5H, LETM1, AOC2, PCSK1, NAALADL2, ANKRD24, SLC41A1, GLI4, GRIN3B, MAP3K10, DDX51, CARMIL2, NHSL3, DGKQ, IFT140, CACNA2D2, CYP2D6, C1QTNF6, PLD3, CFAP99, PTPN6, REXO1, FCHSD1, ZNF785, MEF2B, PLA2G4B, LPCAT4, CNTNAP1, BTBD19, COL9A2, CC2D1A, ADAMTS2, SLC43A2, PRKG1, SBNO2, BNIPL, NUMA1, CTIF, CLCN7, UCP2, ASMT, TRIP6, SART1, DNAI2, OSBPL7, PCNX3, TPCN2, EPN1, PRKD2, ZNF213, NPIPB15, VIPR1, SPNS1, GAA, ALOX15B, PIDD1, PDE3B, MAP1S, TBC1D24, FBXL8, VSIR, PLK1, NPEPL1, KCNMB2, PRMT2IP, ANKRD52, PLCH2, RRP12, SNRNP70, RARA, NPC1L1, KNDC1, ECHDC3, TMEM94, SEC16A, IRF5, IQSEC1, SUN2, TTC21A, PITPNM1, RFNG, PPP1R18, PAGE2, VWF, TTYH3, ZNF692, SH3BP1, ZFPM1, SREBF1, PIGQ, ERBB4, DVL1, NEURL4, DCTN1, FAM53C, LCE5A, MYH11, ABLIM2, MYO7A, HS1BP3, CCDC154, RHOT2, PYGO2, FHIP2B, AKAP17A, MMP8, RDH5, IRGQ, XRCC3, SLC6A12, PROS1, PPRC1, WDR81, PRMT8, TSC22D4, SLC2A4RG, NFATC2IP, HYAL4, KNG1, MROH6, AGAP3, KCND1, TPPP, GLYATL2, CHTF18, RASA4, SLC16A13, ERF, REPIN1, PRXL2B, NXPH3, MANEAL, PNLDC1, AP1B1, CARMIL3, RBFOX1, SLCO1B3, NEIL1, PNPLA6, DMPK, TRPM2, MRPL38, MTHFR, CAPN15, ZNF219, KCNC4, FOSB, DYRK1B, GNG11, ALPL, CUL9, N4BP3, SIPA1, MICAL1, MMP25, PLEKHN1, EGFL8, GRK2, UBA1, UCN, ZNF316, URGCP-MRPS24, GAS6, ECE1, ZBTB47, FKBP5, KCNAB3, LEKR1, AP5Z1, CTSD, AP3D1, SLC27A1, POU2F2, FCGBP, ADGRE2, ARAP3, DENND1C, SLC17A9, SLC67A1, MUC20, LMF2, GOLGA8R, LTBP3, PIEZO1, CHERP, PXDNL, GARIN5A, MEGF6, RXRA, CAD, KLHDC7B, OPLAH, SLX4, ATP13A1, TTLL12, MYO15B, GABRR2, DYNLT4, SCAF1, PPP1R16A, NCDN, CHIA, FKBP9, HELZ2, MCEMP1, PDZD4, NSMF, LAMB2, SHISA7, MGAT4B, MYO1F, GDPD3, TRIM3, TSSK3, C9orf153, AMDHD2, FURIN, PRR12, PANX2, MAMDC4, TRIM35, SLC38A7, MAPRE3, CMIP, PRAG1, STK11IP, PDE4A, FADS2, KHSRP, QSOX1, HTR2C, NLRX1, IFT122, PPP1R37, TMEM63A, WDR62, KDM4B, PRR33, NFKB2, KAT2A, GATAD2A, DTX3, DHX37, CELSR3, GYPB, MFGE8, PHF1, MAP3K11, C11orf68, NR4A1, DLG4, LRRD1, ZNF385A, VASH1, ADGRG1, ABCC10, SEMA6C, AIDA, CSK, SLC45A3, SH3BGRL2, LMNA, RNF112, TMC6, STRN4, DPEP3, GIT1, SYMPK, ATN1, COASY, PRKAR2B, ATXN7L2, PALM2AKAP2, CAPZB, NPIPB4, CCDC85C, PILRA, RGP1, EDC4, CATSPERH, ZDHHC11, SKI, TOM1L2, CABIN1, ATP8A2, COL7A1, MED16, ZC3H7B, APOBR, GMIP, LRRC3, SMIM1, TTYH2, RASGRP4, DGKZ, NPHP4, TYK2, RAVER1, ARID3A, VMAC, SALL3, ZBTB7A, ATG16L2, MAP3K14, MBD6, RNF207, SH2D3C, SOX13, BAIAP3, G6PD, IGSF9B, NEXN, ABCD1, MBOAT7, TCIRG1, PRR14, TSNARE1, SLC16A5, GDPD5, NOD2, GABRA1, TBC1D10B, RAB43, GSK3A, FAM171B, ASB6, ADGRA2, KRABD3, ACTN1, KCNH3, VENTX, HEATR4, AKAP5, ATXN2L, PLEKHG3, BCR, SH2B2, FMNL1, SKIC2, ZNF526, SLC35C1, SCARF1, TMEM17, CEP164, SCAMP4, GRN, SRCAP, IGF2BP1, C8orf58, RIPOR1, BCL9L, RAB44, SAGE1, MEN1, FBXO46, JAK3, OVGP1, JRK, PGS1, GHDC, PLPPR2, NR5A1, OPRL1, SLC25A22, OLAH, ASIC3, PLCG1, SLITRK6, RAPGEFL1, PIK3CD, TACSTD2, GRB14, RGS11, PRKCD, BCORL1, FIZ1, DLGAP4, MSLN, CACNA1I, NELFB, ARHGDIA, ZNF414, MED22, MMRN1, ZC3H3, THSD4, ARHGAP4, ARHGAP27, RAB38, PLXNA1, PFKFB2, CTAGE6, TRIM62, TP53, CRTC1, MSANTD1, AGPAT1, MAPK13, KCNN2, KCNK6, SLC38A10, RPS6KA4, MIDEAS, WNT10B, TSSK4, NCOR2, THOP1, KLHL26, EFEMP2, PRAM1, TBX2, ZNF335, COCH, ARHGEF40, HYOU1, NOC2L, IDUA, RHBDF2, ZNF646, GPER1, DND1, SLC52A2, IL11RA, IRF7, MOV10, ENGASE, TTC7A, ATXN7L3, GTPBP2, SH2D3A, TLR9, PHRF1, NUMBL, TBC1D9B, CPSF1, ALLC, PDE5A, SMAD7, ANPEP, KREMEN1, ARAP1, CLDND2, LHX4, LRP1, HIC2, NCLN, MC1R, CHRD, RCN3, RNF122, TNK2, SDC3, CLASRP, GNAI2, HDAC7, STAT6, SLC66A1, PTPRQ, EEIG1, TMEM119, THTPA, RTEL1, ZNF865, PI4KA, ECHDC2, TECPR1, ANKRD13D, STRC, MAFK, SIDT2, PLXNB3, IFNA10, ATP13A2, DNAH1, ARRDC1, ABCA7, SRRT, MED15, SAXO2, FSTL1, H6PD, SNX33, DVL2, LZTS2, PILRB, IBA57, PI15, SH3TC1, ULK1, TMEM201, SPRYD3, PHETA1, DMWD, CBX6, GRAMD1A, MTA1, AAAS, PREX1, TMEM214, PFAS, REM2, TBC1D3B, POLR2A, MGRN1, SEMA3G, HSH2D, IMPDH1, ZNF512B, SELENOO, SRRM2, PAQR4, MMP17, SP2, MAPK8IP3, NDST1, GSDMB, COQ4, EXD3, SLC25A45, ZBTB8B, KSR1, FOXK1, CAPN1, RASAL3, KLHL17, NUP210, CLIP2, RAP1GAP2, PRKACA, MNT, LGI3, GRM2, TNPO2, MAVS, NDST2, C19orf47, SLC12A7, D2HGDH, EPS15L1, PRRT3, SLC25A29, PFKL, TJAP1, DAAM2, WHRN, NTM, GAS2L1, ALS2CL, AHDC1, ARHGEF1, SPTBN5, DRAXIN, FASN, IKBKB, RRBP1, EPHB6, CDK9, SSH3, LUC7L2, ABCB8, CIC, MLXIP, SREBF2, KLHL25, GOLGA8G, SLC19A3, SAP25, LPAR2, EHBP1L1, LRRC74B, TRIM71, PLXND1, MYO18A, NLRP1, MYO15A, SETD1B, TREM2, SORBS3, ACAP3, CEP131, IL18BP, ZYX, MED12, WDR24, ADAM33, RALGDS, MAP2K3, PHC2, SACK1G, PER1, EHD1, FBXO31, ITGA3, PLB1, TAF6, WDR90, DBN1, SMARCA4, ITPK1, DEFA3, ENG, ZSWIM9, TAF1C, GRIPAP1, PHYKPL, GIGYF1, SLC26A11, EVI5L, RTN2, TBC1D13, ZNF84, ASB16, FLNA, AKAP3, EREG, STXBP2, ACCS, OXCT2, ZMIZ2, SHKBP1, POLR2J2, BICRA, JUND, PTPRS, TRIM46, NOTCH1, SAMD1, BICDL2, CDC42BPG, MEF2D, PRKG2, RFX1, PELP1, PLEKHM2, RAPGEF3, ZNF142, DTX2, CAPN3, TLN1, PML, ZNF707, GATD1, SPPL2B, BRD4, ATP1A3, PEX6, ADCY9, CROCC, FAM222B, TELO2, ADAM8, CORO6, KDM5C, NBEAL2, LILRB5, ELF4, TEPSIN, CHST12, USP35, PARP10, SPATA2L, POTEE, MROH1, CLDN6, DCAF15, CC2D1B, LRRN2, MPIG6B, LRRC18, CRAT, TONSL, MYH9, PLAC9, LGALS3BP, INF2, SDK2, SEC31B, QPCTL, CHGB, MUSTN1, ADAMTS10, KLC2, ZBTB16, MMP24, LY6G5B, FAM229A, AKAP19, BTBD2, PYGM, ZNF341, SLC4A2, GPR15LG, PWWP2B, CCDC9B, BLOC1S3, GPR153, PLA2G15, AJM1, KLF16, VPS9D1, TRIOBP, OAS3, FBXL18, USF2, MMP7, MYADM, SPRN, CUL7, TAOK2, RHPN1, TAB1, SCARB1, LENG8, KMT2D, CNP, SIPA1L3, NTNG2, BNIP3L, DERL3, TSC2, RSKR, TBKBP1, TUBGCP6, ZNF710, AIFM3, NOL6, UNC13D, KIFC2, ARF3, RUBCN, SCGB2A2, ELMO3, PPP1R3E, LRSAM1, LRRC14, HNRNPUL1, RNPEPL1, CARNS1, CLUH, MINDY1, MUC3A, PKN1, IL10, SLC9A5, TESK1, FADS3, B4GALNT2, NKD1, GGN, LRP5, PLOD3, PERM1, NTN5, NEURL1, B3GAT1, STK40, UAP1L1, DENND6B, ITGAX, TRIM8, SPDYE6, ANKRD13B, SLC25A35, DNAH17, CHI3L2, TFEB, CTAG2, AGER, DENND4B, DCHS1, JPH2, SRC, SUFU, ACTN4, NISCH, FLT1, ARSA, PRTFDC1, CLDN15, SLC12A4, BMP8B, SERPING1, XRCC2, PACS2, MZF1, PLXNA3, NPIPB3, NHERF1, KDELR1, OCSTAMP, ZNF598, ADGRE5, BAZ2A, CACNB3, SPTB, PLEKHG7, OVOL2, INTS1, TIPE1, PLEC, WDR97, ABCA2, GAS7, TPCN1, PPBP, MYBPC3, MAP7D1, PIK3R2, REC8, L1CAM, VASN, SGSM2, RBM14, ZNF777, TRAF7, RAB27B, PROCA1, PPP1R12C, SLC46A1, PLBD2, CHPF2, NACC1, TRAPPC3L, HAUS5, PCDH15, SOCS1, PKD1, GABBR1, ITGB4, MAN2A2, TRABD, ABCA3, SOFU1, BCL3, MTCL2, GPR55, NLRC5, CCDC97, WAS, CSNK1G2, CXCL16, NIBAN2, ANAPC2, TAPBP, EME2, PLP1, RAB17, PPP6R1, RAB40C

Column: Table3.xlsx-Table_3-Gene
Genes (1518): TMEM106A, AP3B1, PLXDC2, LRRK2, ACOT9, SLC25A28, FAM177A1, AMER1, PARP12, CA2, ABHD8, ZMIZ2, PI4K2A, ENTREP3, PLAT, TACSTD2, DENND1B, GALC, PARVG, GRK6, IL15RA, HSD11B1, PIK3R2, LRP1, CREG1, PPARG, PECAM1, ABI1, MIB2, C3, PPA1, CSF1R, CCDC50, CD74, VEZF1, RDX, TCEAL9, SPPL2A, ETV7, PATL1, CAMK1G, KCNMA1, JUP, EIF4G3, SH3TC1, DHX58, SLC15A4, MYO9B, CASP4, PNPLA2, DCK, PRAM1, PTPN2, PPP4R1, EGR1, EPAS1, GAPDH, USF2, FABP4, PLIN2, HLA-DPA1, RALGDS, ZFYVE26, TJP2, VSIR, IRS2, BATF2, MEFV, SCYL3, WARS1, FBXO6, PNPLA6, PDE4A, SDC2, LGALS3BP, ECHDC3, PRXL2C, PSMA5, MACROH2A1, TMA7, DNAJC5B, LILRA6, BTG2, CFAP119, STX6, OSGIN2, HNRNPM, PSTPIP1, CITED2, PCGF5, SPRY2, SAMD9L, GOLGA3, DTX3L, YY1, PLPPR2, H1-10, TM6SF1, GIMAP8, NOD2, ITGB5, CEP15, CCND1, TACC1, AIM2, SDSL, FBP1, CSTF3, TNFSF10, TNFAIP6, MSANTD4, LHFPL2, ARL5A, DPY19L1, DEF6, ZNF318, LMO2, PTAFR, NDRG2, RPL39L, MLKL, RAB2B, HFE, ATF3, PFKP, C5orf15, HLA-DQA2, HSH2D, TTLL4, MTMR3, CCND2, SLC39A8, SLC37A2, TNFRSF21, MCEMP1, NUP214, ACSL1, EVI2A, GMDS, NDUFS5, KLF6, MMAA, PSME2, CAMSAP2, RASGRP1, ANPEP, DOK2, RIPOR2, JADE3, DDIT4, PRAG1, IQGAP2, ZZZ3, LY6E, DPEP2, RILPL2, NABP1, DYRK2, SLC44A1, HENMT1, ASCL2, CCNYL1, IFFO1, TOB1, IFI44L, CHI3L1, FHL3, NDUFS8, CXCR4, PRPF8, GNPTAB, FBXO33, TPST2, C3orf38, LY96, VSIG4, GPR68, RGCC, INPP1, IFITM3, SPRED1, OLFML2B, ULK1, HSD17B4, DNAJB5, MRPL32, VKORC1, ERO1A, CLIC4, MMP9, STAT3, ARHGDIB, AIDA, NPC1, COPZ1, GNAS, DYNLT3, CEBPD, GPD2, TRANK1, PLAAT3, CLEC4A, FOS, CHST13, TMEM144, VMO1, NRP1, TDRD7, NINJ1, NTAN1, PFKFB4, NACC2, IL12RB1, NOTCH3, BRK1, KDM6A, SAT1, DEF8, LPIN1, IRF1, WWC3, CASP3, METTL1, DSTYK, ITGAE, PTPN1, COMMD3, SLC6A12, AKT1, PIK3CD, SCO1, CALHM6, ZMIZ1, DNAL4, SH3BGRL, C5AR1, MECR, OAS2, MR1, UBD, PHLDA1, PPP3CA, SIK1, DSC2, SEPTIN2, STX4, SLC46A3, LTBP2, BORCS7, ACTR6, LYRM1, BMP1, TMED10, AKIRIN2, YWHAH, XPNPEP1, EEPD1, TENT4A, MAPK1, KLF4, OPRL1, FCGR2A, CPEB3, NDRG1, TMEM131L, CYBRD1, EIF4G2, GYPC, SKAP2, FZD2, STK17B, NFXL1, TMEM255A, SAMD4A, HECA, ESYT2, DUSP10, RPA1, MAP3K7CL, PLEKHA2, PATE2, ADGRE5, PLEKHG3, SPATA20, H1-2, MPRIP, DENND5A, ATG4C, TLR4, HES4, PTGFRN, IDH2, NRG1, SUMF1, GADD45B, PINK1, TIMMDC1, C22orf42, SEPTIN4, SIRPA, CTSO, UBE2E3, SGPL1, SLC30A1, VASH1, PSEN2, GART, FOXN3, GRAMD4, NEK6, HHEX, ENOSF1, NBDY, VAC14, PPT1, SUN1, PPTC7, APOL3, ACVR1, SLC9A1, TRAF1, ABHD17A, MCOLN1, SIVA1, VCPIP1, ABCG1, UBASH3B, S100A9, TKTL1, PSMB4, KIF5B, CLPTM1, SLC2A6, TNF, RNASE6, ARB2A, TNFRSF1A, FCGR2B, TPST1, SLC25A22, ARID5B, UBTD1, ATP6AP2, VRK2, RMC1, CDA, SIPA1L2, CLEC5A, CMKLR1, CLEC4D, RB1CC1, CKAP4, ARHGAP18, SSH2, ATG3, NHLRC3, SERPINB9, UBE2Z, ANXA10, IRAK3, LMAN1, SP100, LRRCC1, DESI1, ATP1A1, VCAN, SLC37A1, TYMP, HS3ST1, NXT2, LAG3, CDS1, H3-3B, IER5L, ISOC1, HLA-G, EIF4B, DUSP5, MAP3K3, CNOT8, SEMA6B, LMNB1, RPS6KA2, CD99L2, KIF22, SLC27A1, CCDC28A, ACAD8, CPQ, SIGLEC10, ALKBH5, TMEM150A, IL32, PDXK, SCIMP, RNF115, TRAFD1, BNIP3L, GBGT1, TCN2, AGK, LARP1, SLC25A20, CASP7, GBP4, ATP8B4, NT5DC2, DRAM1, RPL15, AEN, PLEK2, ATP1B1, EFTUD2, RAB20, NEURL3, TRADD, SSBP2, LYSMD2, MLEC, NSMCE4A, ZNF394, FYN, IFNG, CDC42EP2, CXCL11, CLSTN1, TBC1D14, JADE2, CCNI, PLEKHS1, FN3KRP, SCO2, SORD, NCKAP5L, SRGAP2, ARSG, RNASE1, ENKD1, N4BP2, PLOD1, CMPK2, CDH1, PIP5K1C, PPM1M, CATSPER2, AKAP5, RFX5, HK3, GLRX5, OLR1, COQ2, GAS6, JAG1, IKBKE, CALM2, VWF, CD14, PRDM1, ACTN1, TOP2B, MCEE, PDLIM7, BIN1, SLC9D1, P2RX7, CXCL10, HCK, GPBAR1, PPM1F, TST, PTDSS1, BRPF1, RCSD1, IQGAP1, RAB11FIP1, ALOX5, TRIM26, RPS23, RARA, ARSB, SRF, USP42, MTHFD2L, XRN1, DDX46, EAF1, DNPEP, MCOLN2, CARD9, PRMT2IP, CTDSP1, MYC, CUX1, MS4A14, RNF213, DCP2, CAT, SNX10, CUL1, SYT11, CMTM3, JMJD8, PTPRF, CXorf38, DPH3, C2CD5, AUTS2, ACP7, BATF, EDEM2, ARRB2, KLHDC3, KCNK6, RTL6, SZRD1, SEMA4A, AK4, SMARCA2, MAPK3, DCANP1, IGFBP4, LITAF, RMI2, TXNDC12, DNAJB11, RNF114, ZC3HAV1, IL2RA, KIAA0513, HLA-DRB3, OSBPL9, UQCRQ, ICAM2, CCL19, PRPF3, SLC7A5, ATXN2, VMP1, TMEM170B, PIM1, IFIT2, MAPK8IP3, CYFIP1, BAZ2B, OPN3, BATF3, TTYH3, CHMP1B, TWF2, ISG15, DLG4, SPECC1L, RFTN1, LGALS1, NKTR, PTGS1, GNAI2, DYNLT1, NEMP1, TMEM41A, MSRB1, CAMK1, XYLT2, ZNF277, ATXN1, HMGCR, PTOV1, SAC3D1, AK2, MBP, RNF130, ITGB7, ATG9A, IL1R2, UQCC5, APOBEC3F, ATP6V1C1, BCAT1, PTP4A2, ABHD12, GRIN3A, HCFC1R1, STAB1, TRIM8, KIFC3, SLAMF7, TMEM126B, LAMTOR4, PIP4K2C, CRYL1, TRMT5, RHOU, PELO, COLEC12, EID2, LAP3, WDFY1, ARAP3, UGCG, PAGR1, GPAA1, ITGB1, MTMR10, LONRF1, PLEKHO2, RAP2C, ADGRE2, PSMB3, WNK1, CLEC7A, FBXO7, ITPR1, MSN, ZNF219, HAMP, ST14, RPS6KA3, DDX60L, ERICH1, COQ10A, TECR, CKS1B, H2AZ1, JAK2, ADAM19, RBCK1, SLC50A1, RAB31, KCNE5, HMSD, KMO, TMEM236, ENG, AKR1C3, QPCT, SRSF7, TNFRSF8, UBXN11, FOXN2, NAE1, CAMK1D, VNN1, MAPKAPK3, LGMN, FUCA1, XKR8, DNAJC4, RNF125, ZFHX3, ZBTB4, CKS2, TSPAN13, FXYD2, MARF1, RPRD1A, POMP, RASSF1, ADAMDEC1, FES, ALAS1, CIB1, WBP1L, ADSS2, OGFR, PFDN5, SLC16A10, CTNNBIP1, APBB3, ACADVL, CLEC6A, FYCO1, IFIH1, APOL1, SERPINE1, C14orf93, HPCAL1, VCAM1, HMGN2, IL4I1, STX10, DNMT1, GPR137B, SH3PXD2A, RPGR, PLXNB2, OLIG1, FXYD5, XTBD1, RHBDD2, TAP2, ZMYND11, NAA25, IRF2BP2, H4C3, FAM174A, SMCO4, DDX51, MBOAT7, PHF11, TMIGD3, GASK1B, P2RY14, LAPTM5, DCAF6, TIFAB, RAB8A, RTP4, LPP, EZH2, SCML1, GGH, LTA, GBP2, UBR2, S100A12, CD99, CCL5, SETD3, STX3, PDHB, DHX40, SRI, COLGALT1, SLAMF1, PPM1D, ATP5MG, HIPK2, SLCO2B1, IGF2BP2, TAP1, MMP25, PRPS2, NPTN, GIMAP2, TRIM21, PDXDC1, MXD4, INTS8, TANK, SNN, IFIT3, HSCB, XRCC1, TAGAP, DDB2, RELA, C1QC, VOPP1, ACAA2, SOCS1, NETO2, OLFM1, NLRC4, CMTR1, HLA-E, IDO1, HDAC1, CCDC32, LPAR1, IFRD1, SQOR, STARD8, GK, LSM14A, HVCN1, STAMBPL1, TELO2, CD36, DAD1, MYADM, LILRA3, DCAF12, DENND11, SUCNR1, CNIH4, STAT1, RAP1GDS1, BSG, UBE2F, MBTPS1, APOBEC3G, ELMO1, CALHM2, CLTB, MITD1, TLE4, CTDSP2, HSPA5, OTUD4, ANG, RAPH1, CCR6, SECTM1, TGFBR2, GPNMB, EDEM1, ARNT2, GRB2, HAPLN3, BLVRA, SLC26A6, PDPN, TRPV2, NLRC5, GAPT, PHF21A, CD52, SWAP70, TMEM14C, MICB, HLA-DRA, GUCY1A1, ADPGK, S100A8, CGAS, PBX3, AP2M1, KRT10, TTC3, YIF1B, SUB1, TRAK1, RHEBL1, PELI2, MMGT1, PAK2, PPP3CC, GSAP, EIF3L, CORO1A, FCGRT, POLB, RXRA, CCNA1, USP6NL, CCRL2, CHD4, CTLA4, TIA1, COA1, FCGR1A, CCBE1, GADD45G, RAI14, HCAR2, NBN, MTHFD2, GAS7, BEX4, ARMC10, TACC3, ZNF615, IL6R, C1S, STYXL1, TNFAIP2, RBL2, TMEM51, CYSLTR1, HCAR3, RGS19, FRAT2, AP4E1, ADIPOR1, ASPHD2, GPR183, NUDT16L1, SLC31A2, LAMP5, CASP1, TMEM170A, P2RX4, MAFB, FADS1, CDK19, LCOR, HSBP1, REEP5, MAPK13, ERAP2, HSD17B11, PSMB2, TREM2, CCL24, N4BP2L2, MVP, ALOX15B, RHBDF2, IGF2R, NDP, PSMA2, ANXA5, SGF29, CES1, PACSIN2, INSIG2, KCNJ15, GPR132, HLA-DOA, MAP3K2, ABCC3, FUT4, LSS, SMIM30, DDB1, APOE, PMP22, PARP8, RCN2, ANXA1, OPTN, ARAP1, MYG1, ATOX1, PARP9, RNASE4, ATP5IF1, NCEH1, PAPSS1, MGST3, GNA13, CFLAR, SP140, EPSTI1, CD1E, FLI1, ACP2, PILRA, CAB39, SPIRE1, SRA1, IRF7, ELF4, P4HTM, EIF5A, RASL10A, CIRSR, SOWAHC, HPS3, NT5C3A, TP53INP1, DYSF, ST3GAL5, EDN1, ACAT1, ARL5B, SP110, NDUFA9, BCL2L13, DENND4C, FCAR, ELK1, CNDP2, SNX2, MT2A, HLA-B, SASH1, ZNF106, GTF2A2, JTB, HLA-F, PPP1R14B, PRR5L, SYK, RSAD2, TBXAS1, TIMP1, RHOBTB3, SLC16A6, IL1RN, FOXO4, ACOX3, GBP5, HADHB, UBAC1, PLA2G4C, KARS1, GSDMD, CASP2, SYNGR2, PHF2, PSME1, TUBGCP2, CYP27A1, PDCD1LG2, ABRAXAS1, IMPA2, PPIL3, CD40, OLIG2, NDUFA2, IL27, CDK2AP1, DHX29, TRPC4AP, ZNF428, RRAS, YPEL2, PELI1, ZNF362, GPR108, SASH3, SGK1, HTRA1, PDE4B, GM2A, PIP4K2A, RNF149, TMEM256, CPAP, CCSER2, PARL, CALM1, RARRES1, CTNNBL1, KDSR, STAT4, DIPK1A, H2BC21, BAZ1A, LAMP3, TRIM69, PTPN6, CBL, DAPP1, SH3BGRL3, RTL5, FEM1C, XYLT1, PITPNM1, ENTHD1, VPS9D1, ZFP36L1, RDH11, CSF2RB, CD163L1, ST6GALNAC6, CDKN1A, ZNF395, MN1, STAT5A, OAF, PSMB10, ITM2C, PRRG4, GSN, CD69, FMNL2, ZBP1, DEFB1, TGFBI, ADAR, DNER, ZWILCH, TGM2, PDCD6, PTEN, ZMPSTE24, ELMO2, SORT1, KLHDC2, TXN, FAM135A, OSBPL8, IFI35, IFI44, GDE1, TNRC6B, IFITM2, POLD2, HCST, SNX8, KCNJ2, IFITM1, CYP2S1, COQ8A, FCRLB, GNAQ, ABHD17C, BRD3, MAEA, BTN3A1, HOMER3, SSBP3, BTN3A2, TMEM71, CORO1C, NET1, XAF1, CXXC5, ALDH3A2, ECPAS, GAPVD1, DENND1A, CYRIA, HBEGF, GPR162, LIMS1, TOR3A, HPSE, IL17RD, DBI, ZDHHC7, CFB, FILIP1L, MEF2D, RRAGD, GMFG, DGKA, APOL4, DLAT, ALDH9A1, CUL5, ADK, HNMT, IFIT5, LFNG, SNX30, EMC4, HLA-DQA1, PLEK, SLC25A29, MKNK1, RUFY3, SLC1A3, GUK1, GNA12, PMFBP1, TMEM52B, CERS2, ERGIC3, ASAP2, CHPT1, TMSB10, C1orf162, QSOX1, UBE2S, CDC42SE2, HLA-DPB1, PSMB9, C2, TBK1, ICAM1, RALB, ITGAV, PTTG1, MMP7, ARID5A, SLC4A7, WDR54, TMT1A, EML4, KLF13, CMTM4, GBP1, AGPAT1, FAM168B, BCAP31, DECR1, HLA-A, VENTX, GPX3, TNFSF13B, NCKAP1L, PNP, CEMIP, ZFP36L2, STK36, TIMP2, NADK, NAIP, TMEM150B, SAT2, CMTM7, H2BC12, CYP27B1, PAOX, ADGRE3, APLP2, CETN2, ATF5, RASAL1, ERP27, TMEM243, GLO1, SPEN, BRSK1, MTMR11, SRSF6, SEMA4D, RNF19B, PSMB8, WIPI1, UBE2L6, GZMB, TMEM123, VPS28, PDGFC, SERPING1, MTFP1, CYB5A, RAB7B, NIT2, IDO2, PSMA3, ST3GAL6, PANX1, DNAAF1, LIMK2, CD38, ARHGAP9, SLC41A2, KCTD20, SGSM2, MCL1, FAM89B, SELL, GCH1, FHOD1, VAV1, TLR5, MAP4K5, STK26, PALLD, HDAC2, S100A4, ANKRD13A, IRF2BPL, STX11, NLRP12, MOV10, PSMA4, CXCL9, CSF3R, CYP1B1, PYGL, EEF1AKMT3, POLR2F, MT1A, DDX3X, C3AR1, NIBAN1, CELF2, BTN3A3, SCPEP1, COTL1, IRF9, PPP1CA, AIF1, EMP3, SQLE, IL15, TMEM91, RGS18, KDM1A, SERPINB1, ETV5, MIGA1, SINHCAF, ADAM10, DEXI, FCRLA, PARP14, NR1H3, CDS2, ALOX5AP, PIK3IP1, TBCD, RCN1, ZNF358, ARRDC2, COXFA4L3, ELOB, CRTC3, LPL, STAT2, GIMAP4, FGD2, NFE2L3, IFNGR1, BCAR3, PHC2, RIPK2, ATL3, B4GALT5, ABHD6, MOB1A, NRP2, PAPSS2, C19orf12, CD163, DUSP23, LTA4H, RRAGC, ZNF296, BEST1, KLF2, CDC25B, GABARAPL1, PLAAT4, EXOC3L4, ITGB2, HPS5, DDX60, PAM, SLC11A1, OASL, NRGN, PRDX4, HLA-DOB, CHMP5, NCF1, UPB1, SORL1, EIF4E3, RAB34, COL23A1, CD300C, LAMA3, CD9, SH3KBP1, RCBTB2, JAML, DPYSL3, RTN3, FGGY, ERGIC1, PI4K2B, TIFA, AVPI1, LAMB3, POR, IL18BP, ZNF217, OTOF, PLAC8, SNX20, SLC25A40, EFHD2, SLC36A1, FCER2, MRI1, LXN, YPEL3, TTC39B, NUB1, RGMA, ZNF682, CYBB, FAM241A, N4BP2L1, PDK4, SMG1, IFI16, KCNMB1, PITPNC1, LCP2, RPAP3, NIBAN2, ESYT1, MYO1F, STOM, TMEM131, TMEM268, SLC44A2, CD80, FAS, PHF20L1, CMTM8, EFCAB14, CCR2, FCN1, SLC16A3, MGLL, ADPRS, FAM20C, EVI2B, TNFAIP8, APOO, SURF4, H1-0, MAST3, RBMS1, POLR3C, PTGER4, AP1S2, CTSZ, THBS1, MILR1, GLIPR1, ZBED5, HEXB, ZNFX1, GCLM, IRF4, RAB29, APOBR, PID1, RTN1, CTSC, WWP1, ARHGAP19, MFNG, TMEM140, IFI27, ADORA3, ZYG11B, KCNH6, REC8, UBE4B, ASCC3, IRF8, DAB2, NISCH, PARM1, APOL2, RAB22A, SEPTIN9, AGO1, PAFAH1B1, LMBRD1, XPR1, ATP5PB, TMBIM6, EXOC2, ANKRD1, DNAJA1, HCLS1, DDX17, LRRFIP2, CREB3L2, LACTB, MCUB, AKR7A2, AP1S1, EPB41L3, LYPLAL1, G0S2, SGSH, TAPBP, SLC25A19, ANKRD22, MRPL14, MS4A7, EPHB2, TGIF2, SEC62, RGS2, YWHAZ, CD83, OAS1, MGAT4B, ZNRF2, PSTPIP2, CLIP2, ARHGEF6, MID1IP1, ITPRIPL2, MUC1, MERTK, CDK5RAP2, GID8, LILRB4, AKAP7, RAPGEF2, PIM3, ISG20, TMEM38B, TNFAIP3, ARHGAP4, ARHGAP25, COMT, MYO1G, SLCO5A1, ABCC5, SFT2D2, MEGF9, FPR3, VCL, MYO5C, CERK, TOMM20, VAMP5, NUMB, COMMD6, ANTXR2, STK24, CD274, EBI3, RHBDD1, OAS3, ID3, PLP2, CACNA2D4, PTGIR, DHDDS, CAST, NUP85, ATP6V1H, RIN2, CCL8, CBX7, DOCK10, SSTR2, TMEM14B, TRIM22, C1QB, CIITA, CRISPLD2, PYCARD, CTSK, TRIB1, KAT2B, ATP1B3, TGOLN2, TNFRSF9, UBE2E2, GBP3
